Paper: PMC4709967
Gene lists read by software from the paper's tables and supplementary files (Rummagene). Names were converted to human gene symbols, whatever the organism studied; row order is not kept.

Column: 13742_2015_107_MOESM12_ESM.xlsx-Stage-distribution-Table_S6b_Summary_of_frequently_mutated_genes_and_their_distributions_in_early-stage_and_late-stage_in_ESCC
Genes (98): USH2A FAT1 COL6A6 FBXW7 SLC4A10 MACF1 LAMA2 PCDH15 LRP2 AGBL4 KCND2 ACACB GRIK2 MYH4 LRRC4C ZNF804B MYH1 CDKN2A FN1 NAV3 SYNE2 CSMD1 FBN2 NOTCH3 PRUNE2 NOTCH1 VCAN PRDM9 COL12A1 UNC13C AHNAK2 LRP1B CNTNAP5 MAGEC3 APOB SPATA31D1 MUC16 FAT2 SYNE1 MUC17 NOL4 LRP1 NRXN1 FLG PCDHA13 NEB COL11A1 CNTNAP2 ABCA8 GRIN3A EYS AHNAK ZFHX4 AQR SCN1A TCHH EP300 RP1 VPS13C USP34 COL22A1 XIRP2 FAM135B DNAH11 SPTA1 ASTN1 CDH12 PIK3CA MYH2 VPS13B PCLO COL1A2 GRM3 CEP192 ZNF750 CNTN6 CSMD3 CNTNAP4 CUBN NAV2 MUC12 FAT4 TTN PTPRQ TP53 PKHD1L1 SCN4A CLSTN2 ABCB1 CPLANE1 MAGEC1 NRXN3 LRTM3 THSD7B RYR2 PCDH10 DNAH5 CDC42BPB
